Source: Rummagene, which extracts columns of genes from supplementary tables. Genes are given as human symbols even where the study used another organism, and not in the table's order.

Genes (36): UGT2B10 EPHX3 UGT2B15 FMO4 SULT4A1 CYP2F1 UGT1A9 UGT2B4 SULT1C4 UGT2B7 CYP2E1 CES3 CYP2J2 UGT1A7 GSTA4 GSTO1 GSTZ1 GSTK1 SULT1C2 CYP3A4 GSTO2 UGT1A8 CYP4F2 GSTA2 UGT1A4 CYP2S1 UGT2A1 SULT6B1 CYP3A5 CYP1A2 UGT1A6 UGT1A10 FMO5 CYP4B1 CYP2B6 GSTP1
Column: prp20002-e00054.nxml--Unnamed_0
Caption: drug-metabolizing enzymes, as well as cell-specific markers, and transcriptional regulators were investigated. Among the 1**5**  Differential expressed genes encoding metabolizing enzymes between central airways and peripheral tissueGSTZ1GST02CYP2F1CYP2J2CYP2S1CES4AGSTA3FMO4CES3GSTP1GSTA1CYP2C9GSTA2

Genes (12): FMO4 GSTZ1 CES3 GSTA2 CYP2J2 CYP2C9 GSTA1 CES4A GSTP1 GSTA3 CYP2F1 CYP2S1
Column: prp20002-e00054.nxml--Unnamed_1

Paper: PMC4186441
